Paper: PMC11734936 (part 1 of 2)
Source: Rummagene, which extracts columns of genes from supplementary tables. Genes are given as human symbols even where the study used another organism, and not in the table's order.

Column: pone.0316584.s003.xlsx-S2-DEGs_from_Rheumatoid_Arthritis_Datasets
Genes (22): ARG1 CAMP COMMD6 COX7C DEFA1B DEFA4 LY96 MMP9 NDUFB3 ORM1 PFDN5 RNASE2 RPL26 RPL31 RPL39 RPS24 RPS27 S100A8 S100A9 S100P TMA7 TXN

Column: pone.0316584.s003.xlsx-S2-Unnamed_2
Genes (11): AHSP CA1 CLEC4E DEFA3 EGR4 GABRD HOXA11 IL1R2 S100A12 TNFSF13B ZNF839

Column: pone.0316584.s003.xlsx-S2-Unnamed_3
Genes (23): ACTB ACTG1 ADD3 ALB ANXA6 ARHGDIB CCL5 CFL1 EEF1A1 EIF4A2 ENO1 GAPDH GNAI2 GNLY HLA-DPB1 HLA-DRA IL32 LCK LSP1 MTCL2 PFN1 PPP1CA PPP4C

Column: pone.0316584.s003.xlsx-S2-DEGs_from_Rheumatoid_Arthritis_Datasets_1
Genes (2367): AARS2 ABCA1 ABCA6 ABCC10 ABCC3 ABCC4 ABCC9 ABCD2 ABCG1 ABHD2 ABHD3 ABRACL ABTB3 ACAN ACAP1 ACBD5 ACKR5 ACO2 ACOT7 ACP2 ACP3 ACP5 ACSBG1 ACSL5 ACTA1 ACTN1 ACTR2 ACTR3 ACVR1B ADA2 ADAM10 ADAM12 ADAM19 ADAM21 ADAM28 ADAM8 ADAMDEC1 ADAMTS2 ADAMTS5 ADAP2 ADCY1 ADCY7 ADGRE2 ADGRG5 ADGRV1 ADIPOR1 ADORA1 ADORA2B ADORA3 ADRA1B ADTRP AEBP1 AFAP1 AFDN AFM AGA AGAP2 AGAP6 AGPAT4 AHRR AIF1 AIM2 AK1 AKAP10 AKNA AKR1A1 AKT2 ALCAM ALDH18A1 ALDH3B1 ALDOB ALOX5 ALPK1 ALPL AMELX AMPD3 ANGPT2 ANGPTL2 ANGPTL6 ANK1 ANKH ANKRD11 ANKRD12 ANKRD22 ANKRD39 ANKRD44 ANLN ANPEP ANTKMT ANTXR1 ANXA2 ANXA3 AOAH AP1G2 AP1S2 AP3D1 AP4E1 APBA1 APBA2 APBA3 APBB1IP APCDD1L APLNR APOBEC3B APOBEC3F APOBEC3G APOBR APOC3 APOE APOL1 APOL2 APRT AQP3 AQP9 ARAP2 ARF3 ARF4 ARF6 ARG1 ARHGAP22 ARHGAP25 ARHGAP30 ARHGAP4 ARHGAP45 ARHGAP5 ARHGAP9 ARHGDIB ARHGEF12 ARHGEF18 ARL11 ARL4C ARL5B ARMC9 ARMH3 ARPC1B ARPC4 ARPC5 ARRB1 ARRB2 ARSB ARSD ARSG ARSI ARSJ ARV1 ASAH1 ASB4 ASCL2 ASGR1 ASIP ASPHD2 ASPM ASPN ASTE1 ATAD2 ATL3 ATM ATOX1 ATP2A3 ATP2B4 ATP2C1 ATP4B ATP5MJ ATP6AP2 ATP6V0A2 ATP6V0E1 ATP6V0E2 ATP6V1A ATP6V1E1 ATP8A1 ATXN1 ATXN7L3B AURKA AURKB AVIL B3GALT2 B3GAT3 B9D1 BAK1 BANK1 BARD1 BASP1 BATF BAX BAZ1B BBLN BCAT1 BCL11A BCL11B BCL2A1 BCL9L BEND6 BET1 BGN BHLHE22 BHLHE41 BICD2 BID BIK BIN2 BIRC3 BIRC5 BLM BLNK BLTP3B BLVRA BMAL2 BMP1 BMP2K BNIP1 BNIP3L BRCA1 BRCA2 BRD1 BRIP1 BRS3 BRWD1 BSG BTBD7 BTK BTLA BTN2A2 BTN3A1 BTN3A2 BTN3A3 BUB1 BUB1B C16orf54 C17orf75 C1GALT1 C1QA C1QB C1QTNF3 C1R C1S C1orf54 C2 C2CD2L C3AR1 C4BPB C5AR1 C9orf72 CA12 CA2 CACNA1C CACTIN CADM1 CADM3 CALHM6 CALM1 CALML4 CALU CAMK1D CAMKK2 CAMTA1 CAPG CAPN15 CASP1 CASP8 CBFB CBR1 CBX2 CBX4 CBX5 CBX6 CCBE1 CCDC102B CCDC138 CCDC170 CCDC198 CCDC61 CCDC88A CCDC88C CCL13 CCL18 CCL19 CCL22 CCL24 CCL28 CCL4 CCL5 CCL7 CCL8 CCN1 CCN4 CCN6 CCNA2 CCNB1 CCNB2 CCNC CCND1 CCND2 CCND3 CCNE1 CCNE2 CCNH CCR1 CCR2 CCR5 CCR6 CCR7 CCRL2 CD109 CD14 CD160 CD163 CD164 CD180 CD19 CD1B CD2 CD200 CD207 CD226 CD24 CD244 CD247 CD27 CD28 CD2BP2 CD300A CD300C CD300LF CD33 CD37 CD38 CD3D CD3E CD3G CD4 CD40LG CD44 CD47 CD48 CD52 CD53 CD55 CD58 CD6 CD69 CD7 CD72 CD74 CD79A CD79B CD80 CD84 CD86 CD8A CD9 CD96 CD99L2 CDC20 CDC42EP5 CDC42SE2 CDC50A CDCA8 CDCP1 CDH1 CDH11 CDH13 CDK1 CDK10 CDK2AP2 CDK5 CDKL1 CDKN1A CDKN3 CDON CDS1 CEACAM21 CEACAM7 CELSR1 CEMIP CENPE CENPF CENPK CENPM CEP128 CEP19 CEP43 CEP55 CERCAM CETN3 CFB CFP CGAS CH25H CHAC1 CHD1L CHD3 CHEK1 CHI3L1 CHI3L2 CHM CHMP4B CHMP5 CHN1 CHN2 CHPF2 CHRNA4 CHST11 CHTOP CIB1 CIITA CKAP2 CKAP4 CKLF CKS2 CLC CLCN3 CLCN7 CLDN7 CLEC10A CLEC12A CLEC2B CLEC2D CLEC4A CLEC4D CLEC5A CLEC7A CLIC1 CLIC3 CLIC6 CLN6 CLNK CLPTM1L CLU CMTM4 CNGB1 CNIH4 CNPY2 CNPY3 CNTN1 CNTNAP1 COG1 COG5 COL11A1 COL13A1 COL1A1 COL1A2 COL24A1 COL3A1 COL4A2 COL4A3 COL5A1 COL5A2 COL6A1 COL6A2 COL8A1 COL8A2 COMMD6 COMMD8 COMT COPS2 COQ4 CORO1A CORO7 COTL1 COX7B COX7C COXFA4 COXFA4L2 COXFA4L3 CPB2 CPD CPLANE2 CPNE5 CPNE6 CPSF2 CPT1C CPVL CR1 CR2 CRABP2 CRACR2B CREBL2 CRELD2 CREM CRHR1 CRIP1 CRISPLD2 CRLF3 CROT CRTAC1 CRTAM CRYBA4 CRYGB CSF1R CSF2RA CSF2RB CSF3R CSK CSN3 CSRNP1 CST1 CST7 CSTA CSTB CTBS CTDSPL2 CTHRC1 CTLA4 CTNNB1 CTSA CTSB CTSC CTSD CTSH CTSK CTSL CTSS CTSW CTSZ CUBN CUL2 CUL4A CUL7 CUX1 CUX2 CWH43 CX3CR1 CXADR CXCL1 CXCL10 CXCL11 CXCL12 CXCL13 CXCL16 CXCL2 CXCL3 CXCL5 CXCL6 CXCL8 CXCL9 CXCR3 CXCR4 CXCR5 CXCR6 CXorf38 CXorf65 CYB561D1 CYBA CYBB CYBC1 CYFIP2 CYLD CYP1B1 CYP27A1 CYP2B6 CYP2C18 CYP2C19 CYP2R1 CYP2S1 CYP3A5 CYP7B1 CYRIB CYTH4 CYTIP DAPP1 DAZL DBF4 DBP DCAF12 DCAF6 DCAF8 DCK DCLRE1A DDO DDX17 DDX24 DDX51 DDX60 DDX60L DEF6 DENND1A DENND1B DENND2B DENND2D DEPDC1 DEPDC1B DERL3 DFFB DGKG DGUOK DHFR DHPS DHRS9 DICER1 DIP2A DIRAS1 DIS3L2 DIXDC1 DKK2 DKK3 DLGAP5 DMKN DMXL2 DNAH9 DNAJC10 DNAJC12 DNAJC28 DNAJC3 DNASE1 DNHD1 DOCK10 DOCK2 DOCK4 DOCK5 DOCK8 DOK2 DOK3 DOP1A DPEP2 DPP3 DPT DPY19L1 DPYSL3 DRC11 DRD2 DRP2 DSC2 DTL DTNB DUSP1 DUSP2 DUSP5 DYNC2LI1 DYNLT5 E2F2 E2F5 E2F8 EAF2 EBI3 ECT2 EDEM2 EDIL3 EEF1A1 EFCAB11 EFNA2 EFNA4 EFNB3 EGFL6 EGLN3 EGR1 EGR2 EHMT2 EIF2AK4 EIF5A2 ELF1 ELF4 ELL2 ELMO2 ELMOD2 ELOVL2 ELP5 EMILIN1 EML4 EMP3 ENC1 ENG ENO1 ENO2 ENTPD1 ENTPD7 EPB41L3 EPHA10 EPHA5 EPHB1 EPHB2 EPHB3 EPSTI1 ERAP1 ERAP2 ERBB3 ERC1 ERCC6 ERG28 ERO1A ERVW-1 ESPL1 ESR1 ETS1 EVC EVI2A EVI2B EWSR1 EXO5 EXOC2 EXOSC4 EXOSC6 EYA3 EZH2 EZR F13A1 F13B F2R FABP7 FADD FADS3 FAM149B1 FAM204A FAM20A FAM20C FAM219B FAM3A FANCA FANCC FANCD2 FANCF FANCI FAP FAR2 FARS2 FARSA FAS FBP1 FCAR FCER1A FCER1G FCGR2A FCGR2B FCGR2C FCGR3A FCGR3B FCMR FCN1 FCRLA FCRLB FDX1 FDXR FER FERMT3 FEZF2 FFAR2 FGD2 FGF6 FGF8 FGF9 FGFR1OP2 FGFR2 FGFR4 FGR FKBP10 FKBP11 FKBP14 FKBP15 FLI1 FLT3LG FMNL1 FMNL2 FMNL3 FMO1 FMO5 FN1 FNDC11 FOLR2 FOLR3 FOS FOXJ2 FOXM1 FPR1 FPR3 FRMD4B FRMD7 FTCDNL1 FUT4 FUT7 FUT8 FUT9 FXYD5 FYB1 FZD1 FZD2 G0S2 G6PC3 G6PD GABBR2 GAK GALC GALNT1 GALNT17 GALNT2 GALNT3 GALNT5 GALNT6 GAP43 GAPDH GAPT GAPVD1 GAS2L1 GAS2L3 GASK1B GATA3 GATM GBGT1 GBP1 GBP5 GCA GCH1 GCSAM GDF11 GDF7 GEM GEMIN6 GFRA2 GFUS GGA2 GGH GIMAP4 GIMAP6 GINS1 GINS2 GINS4 GIT2 GJB2 GK GLI2 GLI3 GLIPR1 GLIS3 GLMP GLRA3 GLRB GLRX GLYCTK GM2A GMDS GMFB GMFG GMIP GMPPA GNA15 GNAI2 GNAL GNB1 GNB4 GNG7 GNLY GNPTAB GNS GOLGA2 GOLM1 GPNMB GPR107 GPR137B GPR161 GPR171 GPR176 GPR18 GPR19 GPR25 GPR65 GPR68 GPR78 GPR84 GPR88 GPSM3 GPX1 GPX8 GRAMD1C GRAP2 GREM1 GRIA1 GRK2 GRK6 GRM1 GRN GSAP GSPT1 GTF3C1 GTPBP1 GTSE1 GUCA1A GUCY1B1 GXYLT2 GYPB GZMA GZMB GZMH GZMK GZMM H1-10 H3C4 HACD3 HACD4 HARBI1 HAT1 HAVCR2 HBD HCK HCLS1 HDDC3 HEATR3 HELLS HEMK1 HEMK2 HERC4 HERC6 HERPUD2 HFE HGF HHIPL2 HIF1A HIP1R HIRIP3 HK3 HLA-A HLA-B HLA-C HLA-DMA HLA-DMB HLA-DOA HLA-DOB HLA-DPA1 HLA-DPB1 HLA-DQA1 HLA-DQB1 HLA-DQB2 HLA-DRA HLA-DRB1 HLA-DRB4 HLA-F HLA-G HM13 HMBOX1 HMGA2 HMGB3 HMMR HNMT HNRNPH1 HOPX HORMAD1 HOXA1 HOXB6 HPS5 HPSE HS2ST1 HS3ST3A1 HS3ST3B1 HSD17B14 HSP90B1 HSPA13 HTR2B HTRA2 HYOU1 IBSP ICA1 ICAM3 ICOS ID2 IDH2 IDO1 IDS IDUA IER2 IER3 IER5L IFFO2 IFI16 IFI27 IFI44 IFI6 IFIH1 IFIT1 IFIT2 IFITM10 IFNA5 IFNA8 IFNAR2 IFT27 IFT70A IGF2BP3 IGFBP1 IGFL2 IGFLR1 IGH IGK IGLL1 IGLL5 IGSF21 IGSF6 IKZF1 IL10RA IL12RB1 IL13RA1 IL15 IL15RA IL16 IL17F IL18 IL1R2 IL1RN IL21R IL23A IL27RA IL2RA IL2RB IL2RG IL32 IL33R IL4 IL4I1 IL5RA IL7 IL7R INCENP INPP4A INPP5D INSIG2 INTS15 IPCEF1 IQGAP2 IRAG2 IRF1 IRF4 IRF8 IRX5 ISG15 ISG20 ISG20L2 ISLR ITFG2 ITGA1 ITGA10 ITGA4 ITGAL ITGAM ITGAX ITGB2 ITGB7 ITGB8 ITK ITLN1 ITM2C ITPKB ITPR3 JAK2 JAK3 JCHAIN JKAMP JMJD4 JPT1 JUN KAT6A KATNB1 KBTBD4 KCNA1 KCNA3 KCNAB2 KCNAB3 KCNB2 KCND1 KCNE1 KCNE4 KCNE5 KCNG1 KCNH6 KCNJ15 KCNJ3 KCNJ5 KCNJ6 KCNK1 KCNK12 KCNK2 KCNMA1 KCNMB3 KCNN3 KCNN4 KCNQ1 KCNQ2 KCNS2 KCNS3 KDELR1 KDELR2 KDELR3 KDM4A KDM4C KDM5A KERA KHSRP KIAA0513 KIAA0930 KIAA1586 KIF11 KIF15 KIF18A KIF18B KIF20A KIF21B KIF23 KIF26B KIF2A KIF2C KIF4A KIFC3 KIR2DL4 KITLG KLHL22 KLHL4 KLHL6 KLRB1 KLRC3 KLRD1 KLRG1 KMO KMT2D KNDC1 KNL1 KNTC1 KPNA4 KRAS KRTAP15-1 KRTAP4-12 KRTCAP2 KRTDAP KYNU LAG3 LAIR1 LAIR2 LAMA2 LAMA4 LAMP1 LAMP2 LAMP3 LAMP5 LAMTOR3 LAP3 LAPTM5 LAT LAT2 LAX1 LBR LCK LCN1 LCP1 LCP2 LDAH LDLRAD4 LEF1 LGALS2 LGALS8 LGMN LHFPL2 LHFPL5 LHX2 LIG1 LILRA1 LILRA3 LILRA4 LILRA6 LILRB1 LILRB2 LILRB3 LILRB4 LIME1 LIN7A LINS1 LIPA LIPF LITAF LMAN1 LMF1 LMLN LMNA LMNB1 LMO4 LNPEP LOX LOXL1 LOXL2 LPAR2 LPAR6 LPCAT1 LPCAT4 LPXN LRCH4 LRFN4 LRIT1 LRP1 LRP12 LRP8 LRRC15 LRRC17 LRRC25 LRRC8E LRRK1 LRSAM1 LSM12 LSR LST1 LTAP1 LTB LTBP1 LTBP2 LTBP3 LTC4S LTF LTO1 LUM LXN LY6E LY75 LY86 LY9 LY96 LYG1 LYL1 LYN LYZ LZTS1 M6PR MACROH2A1 MACROH2A2 MAD2L1 MAF MAGEA1 MAGEA4 MAGOHB MALT1 MAN2A1 MAN2B1 MANEA MANF MAP3K1 MAP3K13 MAP3K9 MAP4K1 MAP4K5 MAPK1 MAPK13 MAPK3 MARCKS MARCKSL1 MARCO MAST1 MAT2B MATCAP1 MATK MB21D2 MBNL2 MBTPS2 MC3R MCHR1 MCM10 MCM4 MCM5 MCTP2 MDK ME1 ME2 MED8 MEF2C MEI1 MELK METRNL METTL8 MFAP2 MFAP3L MFSD12 MGAT1 MGAT2 MIA MICAL2 MICALL1 MICB MIDN MIF MILR1 MINAR1 MIS18BP1 MKI67 MLIP MLLT11 MLLT3 MMP1 MMP12 MMP13 MMP14 MMP2 MMP24 MMP3 MMP9 MNDA MOB1A MORF4L2 MOXD1 MPDU1 MPHOSPH8 MPHOSPH9 MPPE1 MPV17 MPZL1 MR1 MRC2 MREG MRGPRX2 MRPL35 MRPS11 MRS2 MS4A1 MS4A4A MS4A6A MSL3 MSR1 MSTO1 MSX2 MT1E MT1F MT1G MT1H MT1X MTDH MTFP1 MTG2 MTHFR MTHFSD MTM1 MTNAP1 MTSS2 MVB12A MVP MX1 MX2 MXRA5 MYB MYBL1 MYBL2 MYD88 MYDGF MYH13 MYH7 MYO10 MYO1B MYO1C MYO1D MYO1F MYO1G MYO5A MYO9B MYOG MYRF MZB1 NABP1 NADSYN1 NAGA NAGK NAGPA NAIP NALF1 NAPA NAT1 NBL1 NBN NBPF20 NCAM1 NCAM2 NCAPD2 NCAPG NCAPH NCF1 NCF2 NCF4 NCKAP1L NCOR2 NCR3 NCR3LG1 NDC80 NDP NDUFB3 NEFL NEK6 NELL1 NEU1 NFATC1 NFATC3 NFE2L3 NFKBIE NFKBIZ NICOL1 NID2 NIN NKG7 NKX3-2 NLGN4X NLRC3 NLRP1 NLRP2 NLRP3 NLRP7 NME1 NMI NMRAL1 NNMT NOD2 NOL6 NOS1 NPC1 NPC2 NPFF NPL NPRL2 NPTX2 NPTXR NPVF NR1H2 NR1H3 NRCAM NREP NRG1 NRGN NRIP3 NRP1 NRP2 NSD2 NSD3 NT5DC2 NT5E NUB1 NUCB1 NUCB2 NUDCD3 NUDT1 NUF2 NUP210 NUP42 NUP43 NUP50 NUP62 NUSAP1 NVL NXF3 NXPE3 NXPH2 NXPH4 OAS1 OAS2 OBSL1 OC90 ODF2 OGN OLFM3 OLFML1 OLFML2B OLR1 OMD OPRL1 OPRM1 OPRPN OPTN OR1D5 ORAI2 ORAI3 OS9 OSBPL3 OSM OSMR OSTC OTP OTULIN OTULINL OXLD1 P2RX5 P2RX7 P2RY10 P2RY13 P2RY6 P2RY8 P3H2 P3H3 P3H4 P4HA3 P4HB PABPC1L PAK1 PAK2 PAK3 PAK5 PAOX PAPOLA PAPSS1 PAPSS2 PAQR4 PARP12 PARP4 PARVA PASK PAX5 PAX8 PBK PBXIP1 PC PCBP4 PCDH12 PCDHB6 PCED1B PCGF1 PCLAF PCNA PCOLCE PCSK1 PCSK7 PCYT1B PDCD10 PDCD1LG2 PDCD6IP PDE6D PDIA4 PDIA6 PDK1 PDK3 PDLIM4 PDLIM7 PDPN PDS5B PDXK PDZD8 PEG10 PER3 PF4V1 PFDN4 PGAM1 PGAP6 PGF PGGT1B PGM2 PHF19 PHF3 PHKB PHKG2 PHLDA1 PHTF2 PIDD1 PIEZO1 PIF1 PIGN PIGV PIGX PIK3AP1 PIK3CD PIK3CG PIK3R4 PIK3R5 PILRA PIM2 PIMREG PIP4K2A PKIA PLA1A PLA2G15 PLA2G1B PLA2G2C PLA2G2D PLA2G7 PLAAT4 PLAC8 PLAG1 PLAU PLAUR PLBD1 PLCB2 PLCG2 PLCL2 PLCXD1 PLD3 PLEK PLEKHB2 PLEKHG2 PLEKHO1 PLGRKT PLOD2 PLPP5 PLPPR4 PLSCR1 PLTP PLXDC1 PLXNA1 PLXNB2 PLXNC1 PMAIP1 PMCH PML PMM2 PNOC PNP PNPLA6 POLA2 POLH POLQ POLR1F POLR2A POLR2E POLR2K POLR3H POP5 PORCN POSTN POU2AF1 POU2F2 POU4F3 PPARD PPCDC PPFIA3 PPFIBP2 PPIB PPIC PPID PPP1R14B PPP1R16B PPP1R2 PPP1R2C PPP1R3A PPP1R9B PPP2R5C PPP4C PPT1 PRAF2 PRC1 PRDM1 PRDX3 PRDX4 PRELID1 PRELP PREX1 PRF1 PRKACB PRKCB PRKCE PRKCQ PRKCZ PRKD2 PRKX PRLR PRPF6 PRR11 PRRC1 PRRG3 PRSS23 PRSS33 PRUNE1 PSD4 PSG11 PSG2 PSMB10 PSMB2 PSMB8 PSMB9 PSMC6 PSPH PSTPIP1 PTAFR PTBP3 PTGES PTGFRN PTGS2 PTHLH PTK2B PTN PTP4A1 PTP4A3 PTPN2 PTPN6 PTPN7 PTPRB PTPRC PTPRCAP PTPRE PTPRJ PTPRN2 PTPRO PTPRR PTPRT PTTG1 PTX3 PURG PVRIG PWWP2A PXYLP1 PYCARD PYCR3 PYGB QPCT QSOX1 R3HDM4 RAB15 RAB27A RAB2A RAB31 RAB6B RAB8B RABAC1 RABEP2 RABGAP1L RAC2 RAD17 RAD18 RAD51 RAD51AP1 RALGPS2 RAP1B RAP2A RAP2B RAP2C RARRES1 RARRES2 RARS2 RASGEF1A RASGEF1B RASGRP1 RASGRP2 RASGRP3 RASSF2 RASSF4 RASSF5 RB1 RBL1 RBM10 RBM23 RBM3 RBM46 RBM47 RBM4B RCAN1 RCAN3 RCBTB1 RCN3 REEP5 REL REM1 REPS2 RESF1 RFC2 RFC5 RFK RFWD3 RFX3 RFX5 RGS1 RGS11 RGS12 RGS16 RGS18 RGS19 RGS2 RHBDD3 RHOBTB1 RHOH RIGI RIMBP2 RIMKLB RIMS2 RIN3 RIPK2 RMI1 RNASE6 RNASEH2B RNASEL RNASET2 RND2 RNFT2 RNH1 ROCK2 ROR2 RPL22L1 RPL31 RPL34 RPL39L RPN1 RPN2 RPS6KA1 RPS7 RRBP1 RRM2 RS1 RSAD2 RSL24D1 RSPO2 RTL8A RTN1 RTP4 RUBCNL RUNX2 RUNX3 RUVBL1 RYR1 RYR2 S100A11 S100A12 S100A8 S100A9 S100P SAC3D1 SACK1D SAE1 SAMD9 SAMD9L SAMHD1 SAMSN1 SAP30 SAP30L SAR1A SARM1 SAT1 SCARB2 SCG2 SCG5 SCN2B SCN7A SCN9A SCO2 SCOC SCRT1 SDC1 SDC3 SDF2L1 SDF4 SDK2 SDS SEC22C SEC23A SEC23B SEC61A1 SEC61A2 SEC61B SECTM1 SEL1L SEL1L3 SELENOO SELL SELPLG SEMA3D SEMA4A SEMA4B SEMA4D SERGEF SERHL2 SERINC2 SERP1 SERPINA1 SERPINA3 SERPINB1 SERPINB10 SERPINB3 SERPINB8 SERPINB9 SERPINE1 SERPINE2 SERPINH1 SERTAD1 SETD7 SEZ6L2 SF3A2 SFPQ SFRP4 SFSWAP SFXN1 SGCD SGMS2 SGPL1 SH2D1A SH2D2A SH2D3A SH3BGRL3 SH3BP2 SHARPIN SHCBP1 SHISA5 SHISAL1 SHLD1 SHMT2 SHTN1 SIGLEC1 SIGLEC10 SIGLEC7 SIGLEC9 SIK1 SIL1 SIPA1 SIRPG SIRT3 SIT1 SKA3 SKAP2 SKIL SKP2 SLA SLAMF1 SLAMF7 SLAMF8 SLC10A3 SLC11A2 SLC12A8 SLC15A1 SLC15A2 SLC15A3 SLC16A4 SLC16A6 SLC19A1 SLC20A1 SLC22A1 SLC22A4 SLC24A1 SLC24A3 SLC25A26 SLC25A30 SLC25A31 SLC25A45 SLC26A7 SLC27A2 SLC29A3 SLC2A1 SLC2A2 SLC2A3 SLC2A5 SLC2A6 SLC30A4 SLC31A1 SLC31A2 SLC36A1 SLC37A2 SLC37A4 SLC38A12 SLC38A6 SLC39A14 SLC39A3 SLC39A4 SLC39A8 SLC3A2 SLC41A2 SLC43A2 SLC44A5 SLC46A3 SLC49A3 SLC4A1 SLC4A2 SLC4A7 SLC52A2 SLC67A1 SLC75A1 SLC7A1 SLC7A5 SLC7A7 SLC8A1 SLC9A1 SLCO1A2 SLCO2B1 SLF2 SLFN5 SLX9 SMAP2 SMARCAL1 SMC2 SMCO4 SMG7 SMOC2 SMPD1 SMPDL3A SNAP23 SNCB SNX10 SNX20 SOAT1 SOCS3 SON SORCS2 SORL1 SOX30 SOX4 SOX5 SP1 SP100 SP110 SP140 SPAG4 SPAG5 SPAM1 SPAST SPATA13 SPATA18 SPC25 SPCS3 SPI1 SPIB SPINT2 SPN SPOCD1 SPOCK2 SPP1 SPRR2A SPTLC2 SQLE SRA1 SRD5A1 SRF SRGN SRPX2 SSR1 SSR2 SSR3 SSR4 SST SSX2IP ST14 ST18 ST3GAL2 ST3GAL6 ST6GAL1 ST6GAL2 ST8SIA1 ST8SIA4 STAP1 STAT1 STAT2 STAT6 STEAP1 STEAP2 STEAP3 STK10 STK17A STK17B STK4 STMN2 STRBP STRN STX1A STX6 STXBP2 STXBP6 STYXL1 SUB1 SULT1C2 SUMO2 SUSD1 SUSD3 SYCP1 SYK SYNGR1 SYNGR2 SYNJ2 SZT2 TAB3 TAC1 TACC3 TADA2B TAF1C TAGAP TAGLN2 TANGO2 TAP1 TAP2 TAPBP TAPBPL TARP TBC1D13 TBC1D19 TBC1D31 TBC1D32 TBC1D9 TBL1X TBX10 TCF19 TCF3 TCF7 TCIRG1 TCL1A TCN1 TDO2 TDRD7 TEFM TELO2 TENM4 TENT5A TENT5C TEP1 TEPSIN TEX13A TEX264 TFAP2A TFDP1 TFEC TFPI2 TFRC TGM2 TGOLN2 THAP9 THBS2 THBS3 THEMIS THEMIS2 THSD4 THY1 TIA1 TIAM2 TIGD4 TIMP1 TIMP2 TK1 TKT TLK1 TLL2 TLR1 TLR2 TLR3 TLR4 TLR7 TLR8 TM9SF1 TMBIM6 TMCC2 TMCO6 TMED2 TMED3 TMED6 TMED9 TMEM106A TMEM107 TMEM119 TMEM127 TMEM129 TMEM154 TMEM156 TMEM158 TMEM167A TMEM174 TMEM176B TMEM208 TMEM220 TMEM222 TMEM243 TMEM259 TMEM33 TMEM45A TMEM51 TMEM52B TMEM63A TMEM87B TMEM98 TMOD2 TMPRSS15 TNC TNFAIP2 TNFAIP3 TNFAIP6 TNFAIP8 TNFRSF10B TNFRSF10D TNFRSF11A TNFRSF17 TNFRSF25 TNFRSF4 TNFRSF9 TNFSF10 TNFSF11 TNFSF13 TNFSF13B TNFSF15 TNFSF4 TNFSF8 TNIK TNIP2 TNIP3 TNK1 TNS3 TOLLIP TOP1MT TOP2A TOP6BL TOR2A TOX TP53AIP1 TP53INP1 TP53RK TPBG TPCN2 TPD52 TPM3 TPM4 TPP1 TPPP3 TPRN TPST2 TPX2 TRAF1 TRAF2 TRAF3 TRAF3IP3 TRAF4 TRAM1 TRAPPC14 TRAT1 TREM1 TREM2 TREML2 TRIB2 TRIM14 TRIM22 TRIM33 TRIM36 TRIM47 TRIM58 TRIM59 TRIM9 TRIO TRIQK TRMO TRNAU1AP TROAP TRPC1 TRPM1 TRPM4 TRPV2 TSPAN13 TSPAN2 TSPAN4 TSPAN5 TSPO TSSK2 TTC39C TTC7A TTC9 TTK TTLL1 TUSC2 TUSC3 TUT7 TVP23C TWF1 TWIST1 TXK TXNDC15 TXNRD1 TYMP TYMS TYROBP UBASH3A UBASH3B UBE2C UBE2D1 UBE2J1 UBE2L6 UBE3A UBN1 UBQLNL UBR2 UCP2 UGCG UGT2A3 UGT2B17 UGT2B4 UHRF1 UNC5B UPP1 UQCRQ USPL1 VAC14 VAMP1 VAMP5 VAMP8 VASH1 VAV1 VAV3 VCL VDR VEGFC VKORC1 VMO1 VNN1 VNN2 VOPP1 VPREB1 VPREB3 VPS33B VPS50 VSNL1 WAS WASF2 WDFY1 WDR27 WDR48 WDR59 WDR91 WDR93 WFDC2 WIPF1 WNT5A WNT5B WSB1 WWC1 WWTR1 XAF1 XBP1 XCL1 XCL2 XPNPEP1 XRCC4 XXYLT1 XYLT2 YDJC YIPF2 YJU2 YKT6 YME1L1 YTHDC2 YTHDF3 YWHAZ ZAP70 ZBED2 ZBED8 ZBTB1 ZBTB14 ZBTB25 ZBTB40 ZC3HAV1 ZCCHC10 ZFAND2B ZFP30 ZFP36 ZFP69B ZFPL1 ZFPM1 ZFX ZGPAT ZHX1-C8orf76 ZIC3 ZKSCAN4 ZMAT3 ZNF101 ZNF107 ZNF112 ZNF124 ZNF184 ZNF214 ZNF215 ZNF217 ZNF224 ZNF235 ZNF24 ZNF267 ZNF275 ZNF277 ZNF318 ZNF341 ZNF382 ZNF398 ZNF407 ZNF423 ZNF428 ZNF45 ZNF460 ZNF467 ZNF581 ZNF652 ZNF655 ZNF671 ZNF688 ZNF710 ZNF74 ZNF749 ZNF787 ZNF79 ZNF80 ZNF814 ZNF821 ZNF862 ZNF92 ZNHIT2 ZWINT

Column: pone.0316584.s003.xlsx-S3-DEGs_from_Inflammatory_Bowel_Disease_Datasets
Genes (1778): ABCA12 ABCA2 ABCA7 ABCC3 ABI3BP ABL2 ABLIM3 ACAP1 ACE2 ACKR1 ACKR4 ACP2 ACP3 ACP5 ACP6 ACSBG1 ACSL1 ACSL4 ADA ADA2 ADAM12 ADAM19 ADAM8 ADAM9 ADAMTS1 ADAMTS12 ADAMTS14 ADAMTS2 ADAMTS3 ADAMTS5 ADAMTS6 ADAMTS9 ADAT3 ADCYAP1 ADGRE1 ADGRE2 ADGRE3 ADGRF1 ADGRF5 ADGRG1 ADGRG3 ADGRG6 ADGRG7 ADGRL2 ADGRL4 ADK ADM ADORA3 ADRA1A ADRA2A AEBP1 AFMID AGAP6 AGBL5 AGER AGPAT4 AGR2 AGRN AGT AHNAK2 AHSP AIF1 AIM2 AIMP2 AKR1A1 AKR1B1 AKT3 ALAS2 ALDH1A2 ALDH1L1 ALDH1L2 ALDOB ALG8 ALMS1 ALPK2 ALPL AMPD3 ANAPC7 ANGPT2 ANGPTL2 ANKRD22 ANKRD44 ANLN ANTKMT ANXA1 ANXA10 ANXA3 ANXA5 ANXA6 AP3D1 APBB1IP APCDD1 APEH APIP APLNR APOBEC1 APOBEC3A APOBEC3G APOE APOL1 APOL2 APOL3 APOL6 AQP3 AQP9 AREG ARF5 ARFGAP3 ARG1 ARG2 ARHGAP11B ARHGAP23 ARHGAP24 ARHGAP25 ARHGAP29 ARHGAP30 ARHGAP9 ARHGDIB ARHGEF1 ARHGEF19 ARHGEF3 ARID5A ARL4C ARMCX3 ARMCX6 ART3 ASAP1 ASNS ASPHD2 ASPM ASRGL1 ASS1 ATF7IP2 ATG16L2 ATG4A ATP11A ATP2C2 ATP5MJ ATP6V1C1 ATP8B2 ATP8B3 ATXN2L AURKB AXDND1 AZGP1 B4GALT7 B9D1 BACE2 BACH1 BAIAP2L1 BANK1 BARD1 BASP1 BATF2 BATF3 BBLN BCAT1 BCL2A1 BCL2L11 BCL3 BCL6 BEX3 BGN BHLHA15 BHLHE22 BHLHE40 BICC1 BICD1 BIK BIRC3 BLVRA BMAL2 BMP7 BNC2 BOLA2 BRD3OS BRF1 BST2 BTBD19 BTG2 BTK BTN3A2 BTN3A3 BUB1 BUD23 BYSL C17orf100 C19orf25 C1QA C1QB C1QC C1R C1S C1orf216 C1orf54 C2 C2CD4A C2CD4B C3 C3AR1 C4A C4BPA C4BPB C5AR1 CA1 CA2 CABP5 CACNA2D1 CADM1 CALCRL CALD1 CALHM6 CALU CAMK1G CAPN12 CARD16 CARD6 CASP1 CASP10 CASP4 CASP5 CASP8 CATSPERB CAV1 CAV2 CBR3 CBX8 CCDC134 CCDC18 CCDC3 CCDC69 CCDC80 CCDC88A CCL11 CCL13 CCL18 CCL19 CCL2 CCL20 CCL21 CCL22 CCL24 CCL28 CCL4 CCL7 CCN1 CCN4 CCNA2 CCNC CCNE1 CCNF CCNL2 CCNO CCR1 CCR2 CCR6 CCR7 CCT3 CD163 CD164 CD177 CD180 CD19 CD1C CD2 CD200 CD209 CD22 CD24 CD27 CD274 CD276 CD28 CD300A CD320 CD34 CD37 CD38 CD40 CD44 CD48 CD5 CD52 CD53 CD55 CD69 CD72 CD74 CD79A CD79B CD80 CD83 CD84 CD86 CD93 CDC20 CDC25B CDC42EP1 CDCA5 CDH11 CDH3 CDH5 CDK5 CDK5R1 CDK5RAP1 CDKN2C CDKN3 CEACAM5 CEACAM6 CEACAM7 CEBPB CEBPD CELF2 CELSR1 CEMIP CENPM CENPN CENPO CEP112 CEP128 CEP170 CEP19 CEP250 CEP55 CETP CFAP298 CFAP69 CFB CFH CFI CFP CGAS CH25H CHCHD5 CHI3L1 CHI3L2 CHMP6 CHN1 CHRDL2 CHRNA5 CHST10 CHST11 CHST15 CHST2 CHST3 CIAO3 CIBAR1 CIITA CIMAP1B CKAP2 CKAP2L CKS2 CLC CLCA4 CLDN1 CLDN18 CLDN2 CLEC12A CLEC1A CLEC2B CLEC4A CLEC4D CLEC4E CLEC5A CLEC7A CLIC6 CLPP CLU CMTM2 CMTM7 CNIH4 CNN2 CNOT12 COA1 COL12A1 COL14A1 COL15A1 COL18A1 COL1A1 COL1A2 COL3A1 COL4A1 COL4A2 COL5A1 COL5A2 COL5A3 COL6A2 COL6A3 COL7A1 COL8A1 COL9A2 COMMD3 COMMD6 COMTD1 COPE CORO1A COX7B COX7C COXFA4 CPA3 CPEB4 CPLANE2 CPNE5 CPT1C CPVL CPXM1 CPZ CR1 CR2 CREB1 CREB3L2 CREB5 CRELD2 CREM CRISP3 CSF1R CSF2 CSF2RB CSF3 CSF3R CSGALNACT1 CSGALNACT2 CSNK1A1 CSRP2 CST7 CSTA CTBP1 CTC1 CTDP1 CTDSPL CTHRC1 CTLA4 CTSB CTSC CTSE CTSH CTSK CTSL CTTN CWC15 CX3CL1 CXCL1 CXCL10 CXCL11 CXCL12 CXCL13 CXCL17 CXCL2 CXCL3 CXCL5 CXCL6 CXCL8 CXCL9 CXCR1 CXCR2 CXCR4 CXCR5 CYB561D2 CYBB CYBC1 CYP1B1 CYP2C18 CYP4F3 CYP4X1 CYRIA CYSLTR1 CYTH4 CYTIP CYYR1 DAPP1 DBI DCDC2 DCLRE1C DCN DDIT4 DDX19B DEF8 DEFA5 DEFA6 DEFB4A DEGS1 DENND5A DERL3 DFFB DHX30 DHX34 DIAPH3 DISC1 DKK3 DLL4 DLX5 DMBT1 DNAAF3 DNAH2 DNAJB9 DNAJC1 DNASE1L3 DNTTIP2 DOC2B DOCK11 DOCK2 DOCK8 DOK3 DPAGT1 DPCD DPH7 DPT DPYSL3 DRAM1 DSE DSG3 DUOX1 DUOX2 DUOXA1 DUOXA2 DUSP4 DUSP6 DUSP7 DUT DYSF EAF2 EBF1 EBI3 EBNA1BP2 ECM1 ECSCR EDNRA EEF1B2 EEF1E1 EEF2KMT EGFL6 EGLN3 EGR1 EGR2 EGR3 EHD3 EID2B EIF3B EIF4G1 EIF5A2 EIPR1 ELAC2 ELK3 ELL2 ELMO1 ELOVL5 ELP4 EMB EMC7 EML1 EML2 EMP1 ENG ENKUR ENPP2 ENTPD1 EOMES EPB41L3 EPB42 EPHA10 EPHA2 EPHA3 EPHB3 EPHX3 EPOP EPS8L1 EPSTI1 ERAP2 ERCC2 EREG ERG ERLEC1 ERN1 ERO1A ERRFI1 ESAM ETNK1 ETS1 ETV7 EVI2A EVI2B EXOSC7 EXT2 EZH2 F13A1 F2R F2RL2 F5 FADS1 FADS2 FAIM2 FAM110A FAM110B FAM167A FAM20A FAM20C FAP FAXDC2 FBN1 FBXO16 FBXO44 FBXO6 FCAR FCER1G FCGR1A FCGR2A FCGR2B FCGR2C FCGR3A FCGR3B FCMR FCN1 FCN3 FCRL1 FCRL2 FCRL3 FCRL5 FCRLA FDCSP FDX2 FEN1 FERMT1 FERMT2 FFAR2 FFAR4 FGF2 FGF7 FGFR1 FGFRL1 FGL2 FGR FHIP2B FHL2 FIBCD1 FIBIN FILIP1L FIP1L1 FJX1 FKBP11 FKBP2 FKBP8 FLRT2 FLT1 FMNL1 FMNL3 FN1 FNDC1 FNTB FOLR3 FOS FOSB FOSL1 FOXQ1 FPR1 FPR2 FPR3 FSCN1 FSTL1 FUT8 FXYD5 FYB1 FYN G0S2 G6PD GABRP GABRR2 GALNT17 GALNT2 GAS1 GBP1 GBP2 GBP4 GBP5 GCAT GDI1 GEM GFI1 GFPT2 GFUS GGPS1 GGT5 GHRHR GIMAP2 GIMAP6 GIMAP7 GIMAP8 GIP GJA1 GJA4 GJB3 GJC1 GJD3 GK GKN2 GLCCI1 GLDN GLIPR1 GLRX GLT1D1 GLUL GMFG GMPR GNA15 GNG11 GNLY GPAT4 GPATCH4 GPNMB GPR108 GPR171 GPR176 GPR18 GPR183 GPR34 GPR4 GPR65 GPR84 GPRC5A GPSM3 GPX2 GPX7 GPX8 GREM1 GRHL1 GRIK1 GRIN3A GRIPAP1 GRK3 GRK6 GTSE1 GUCY1A1 GUCY1A2 GUCY1B1 GZMB GZMH GZMK H1-2 H1-5 H2AC14 H2AC19 H2AC21 H2AC4 H2AC6 H2AC7 H2BC11 H2BC12 H2BC17 H2BC21 H2BC9 H3C13 H3C2 H3C3 H3C8 H4C1 HAPLN3 HAS3 HBB HBE1 HBEGF HBQ1 HCAR2 HCAR3 HCK HCLS1 HECW2 HEG1 HERC2 HES2 HEXIM2 HEY1 HGD HGF HHEX HIF1A HIP1 HJURP HK2 HKDC1 HLA-DMA HLA-DMB HLA-DOB HLA-DPA1 HLA-DPB1 HLA-DQA1 HLA-DQB1 HLA-DRA HLA-DRB1 HLA-DRB5 HLA-G HM13 HMGB2 HMMR HOXA10 HOXB13 HOXC10 HOXD13 HP HPF1 HPRT1 HPS6 HS3ST1 HS3ST3A1 HS3ST3B1 HSD11B1 HSPA13 HTRA1 HYAL1 ICAM1 ICAM2 ICOS IDO1 IER3 IFI16 IFI27 IFI27L2 IFI44 IFI44L IFIT3 IFITM1 IFITM2 IFITM3 IFNAR2 IFT172 IGDCC4 IGF1 IGF2BP3 IGFBP2 IGFBP5 IGFBP7 IGK IGL IGLL5 IGSF6 IKBIP IKBKE IKZF1 IKZF3 IL10 IL11 IL12RB1 IL13RA2 IL15RA IL16 IL17RB IL17RE IL18R1 IL1A IL1B IL1R1 IL1R2 IL1RN IL21R IL23A IL24 IL26 IL27RA IL2RA IL33 IL3RA IL4I1 IL6 IL6ST IL7 IL7R INHBA INPP5D INSC INSIG1 INSL5 IP6K1 IPO13 IQSEC1 IRAK2 IRAK3 IRF1 IRF4 IRF7 IRS1 ISG15 ISG20 ISLR ITGA2B ITGA4 ITGA5 ITGAL ITGAX ITGB2 ITGB3 ITK ITLN1 ITLN2 ITPA ITPR1 JAG1 JAK2 JAK3 JCAD JCHAIN KCNA2 KCND3 KCNE3 KCNJ10 KCNJ15 KCNJ8 KCNN3 KCNS1 KCNS3 KCTD14 KDELR3 KDM4B KDR KIAA0930 KIF11 KIF15 KIF20A KIF22 KIRREL1 KLC2 KLF2 KLF7 KLHL14 KLHL17 KLHL28 KLHL29 KLHL5 KLHL6 KLK10 KLK11 KLK12 KLK6 KLK7 KLRG1 KMO KNSTRN KRT17 KRT6A KRT6B KRTAP5-2 KSR1 KYNU L1TD1 LAG3 LAIR2 LAMA4 LAMB3 LAMC1 LAMP3 LAMTOR2 LAPTM5 LARP1B LAT2 LAX1 LBH LCK LCN2 LCP1 LCP2 LDAF1 LDB2 LDLRAD3 LEF1 LEFTY1 LGALS1 LGALS3 LHFPL6 LILRA1 LILRA2 LILRA3 LILRA5 LILRB1 LILRB2 LILRB3 LILRB4 LIPA LIPG LMNB1 LMNB2 LOXL1 LOXL2 LPAR2 LPCAT1 LPIN1 LPL LRP8 LRRC8C LRRK2 LSAMP LSM10 LST1 LTA4H LTB LTB4R LTBP2 LTF LUM LY96 LYN LYPD5 LYPD6B LYZ MADCAM1 MAFB MAFF MANSC1 MAP2K3 MAP3K8 MAP4K1 MAPK11 MASP1 MBNL2 MBOAT7 MCAM MCC MCEMP1 MCRS1 MCTP1 MCTS1 MDM2 ME1 MEAF6 MECOM MED10 MED25 MEDAG MEI1 MEOX1 MEOX2 METTL3 MFAP3L MGAM MGP MIA MICAL1 MICB MIPEP MIXL1 MLH3 MLIP MLKL MME MMP1 MMP10 MMP12 MMP19 MMP2 MMP3 MMP7 MMP9 MMRN2 MNDA MPEG1 MPL MPZL2 MRAP2 MRAS MRC1 MROH8 MRPL24 MRPL40 MRPL54 MRPL55 MRPS5 MRTO4 MS4A1 MS4A4A MS4A6A MS4A7 MSI2 MSN MTCL1 MTHFD2 MTUS1 MTX1 MUC1 MUC2 MUC4 MUC5B MUC6 MVB12A MX2 MXD1 MXRA5 MYBBP1A MYBPH MYCBP2 MYCT1 MYD88 MYDGF MYEOV MYH10 MYL9 MYO1G MYOF MZB1 NAGLU NAIP NAMPT NAP1L4 NARF NCAPG NCF1 NCF2 NCF4 NCOA7 NDUFA2 NDUFV2 NEBL NECTIN1 NECTIN4 NFATC1 NFE2 NFIB NFKB2 NFKBIE NFKBIZ NHP2 NHSL2 NIBAN1 NIBAN3 NICOL1 NID1 NKG7 NLRC3 NLRP7 NME1 NME3 NMUR2 NNMT NOD2 NOL3 NOP16 NOS2 NOTCH3 NOX1 NPC1 NPC1L1 NPHP4 NPL NPTX2 NQO1 NQO2 NR1H4 NR2F6 NR4A2 NR4A3 NRCAM NRG1 NRGN NRP1 NRSN2 NT5DC2 NTHL1 NUCB2 NUDT1 NUDT2 NUDT5 NUP88 NUSAP1 NXN NXPE3 OAS1 OAS2 OASL ODF2 OLFM1 OLFM4 OLFML2B ORAI2 ORC6 ORM1 OSBPL3 OSM OSMR OTUB2 P2RX5 P2RY10 P2RY13 P2RY6 P2RY8 P3H1 PADI4 PAK3 PALMD PAN2 PAPLN PAPPA PAPSS1 PARP14 PARP15 PARP8 PARP9 PARVB PARVG PAX5 PBK PCDH17 PCDH7 PCED1A PCED1B PCOLCE PCSK1 PCSK7 PCTP PDE10A PDE1B PDE4B PDGFRB PDIA4 PDK1 PDLIM4 PDPN PDZK1IP1 PEA15 PECAM1 PF4 PF4V1 PFKFB3 PGC PGF PGM2L1 PGM3 PHC2 PHF11 PHLDA1 PI15 PI3 PI4KA PIAS3 PIGP PIH1D1 PIK3AP1 PIK3CD PIK3R3 PIK3R5 PILRA PIM2 PIM3 PITPNC1 PITPNM1 PKP2 PLA1A PLA2G10 PLA2G2A PLA2G2D PLA2G3 PLA2G7 PLAAT3 PLAAT4 PLAU PLAUR PLCB2 PLCG2 PLEK PLEK2 PLEKHN1 PLEKHO1 PLEKHO2 PLEKHS1 PLK2 PLS3 PLTP PLXNA1 PLXNC1 PMEPA1 PML PNOC POLD2 POLR1H POSTN POU2AF1 POU2F2 PPM1K PPP1R16B PPP1R18 PPY PRAC1 PRDM1 PRDX4 PREB PRKAR1A PRKAR2B PRKCB PRKD2 PRMT5 PROK2 PRR16 PRRG1 PRRX1 PSAT1 PSG4 PSMB9 PSMC4 PSMC6 PSMD10 PSME4 PSPH PTAFR PTGDS PTGES PTGS2 PTK7 PTMA PTP4A3 PTPN13 PTPN2 PTPN6 PTPN7 PTPRC PTPRE PTRH1 PTS PWP2 PXDN QKI QSOX1 RAB24 RAB26 RAB31 RAB33B RAB37 RAB8B RAC2 RAD9A RAMP2 RAMP3 RAPGEF3 RARRES1 RASAL1 RASGRP1 RASGRP2 RASIP1 RASSF1 RASSF2 RASSF5 RBMS1 RBP4 RBPMS RBX1 RCC1 REG1A REG1B REG3A REG4 RFLNB RFTN1 RGCC RGL2 RGS1 RGS16 RGS18 RGS2 RGS4 RGS5 RHBDD1 RHBDD3 RHOH RHOJ RHOQ RILPL2 RIN1 RINL RIPK2 RIPOR2 RIPOR3 RNASE2 RNASE6 RNASEH2C RNF181 RNF183 RNF186 RNF19B RNF213 RNF24 RNF39 RNH1 ROBO1 ROBO4 RPL26L1 RPS19BP1 RPS24 RPS29 RPS6KA2 RRM2 RRP12 RSL24D1 RSPO3 RTEL1 RTL8B RTP4 RUNX1 RUNX3 RXRA S100A11 S100A12 S100A2 S100A4 S100A7 S100A8 S100A9 S100P S100PBP S1PR1 S1PR3 S1PR5 SAA1 SAA2 SAA4 SACK1A SACS SAMD11 SAMD14 SAMD9L SAMHD1 SAMSN1 SARS2 SASH3 SAT1 SBNO2 SCD SCO2 SCYL1 SDC2 SDK1 SDR16C5 SEC11C SEC14L1 SEC24D SEC61G SELE SELENBP1 SELENOS SELL SELP SEMA4A SEMA4D SEMA7A SEMG1 SERPINA1 SERPINA3 SERPINB2 SERPINB3 SERPINB4 SERPINB5 SERPINB7 SERPINB8 SERPINB9 SERPINE1 SERPINF1 SERPING1 SERPINI1 SERTAD1 SETD7 SFN SGIP1 SGMS1 SGSM3 SH2D3C SH2D4A SH3BP5 SH3PXD2B SHC1 SHH SIGLEC5 SIK1 SIL1 SIRPA SIRPB1 SIRPG SKIC8 SLA SLAMF1 SLAMF6 SLAMF7 SLAMF8 SLC11A1 SLC16A14 SLC16A4 SLC16A6 SLC17A9 SLC1A3 SLC1A4 SLC25A22 SLC25A37 SLC26A8 SLC28A3 SLC2A12 SLC2A3 SLC35A2 SLC35E1 SLC35G2 SLC38A10 SLC38A12 SLC39A8 SLC41A1 SLC43A3 SLC4A1 SLC4A11 SLC52A2 SLC6A14 SLC6A20 SLC6A6 SLC6A8 SLC7A11 SLC7A5 SLC7A6OS SLC7A7 SLC8A1 SLC9A7 SLC9B2 SLCO1B3 SLCO4A1 SLFN11 SLFN5 SLPI SMARCA1 SMARCAL1 SMARCB1 SMIM19 SMOX SNAI2 SNCA SNCAIP SNED1 SNRNP27 SNRPB2 SNRPF SNX10 SNX20 SOCS1 SOCS3 SOD2 SORD SOX18 SP110 SP140 SPAG4 SPARC SPARCL1 SPATS2 SPCS3 SPDEF SPECC1 SPINK1 SPINK4 SPINK5 SPN SPNS2 SPOCD1 SPOCK2 SPON2 SPP1 SPRR1B SPTBN5 SQLE SRBD1 SRD5A1 SRD5A3 SRGN SRMS SRPX2 SRRD SSNA1 SSR3 SSR4 ST3GAL1 ST3GAL4 ST3GAL5 ST6GAL1 ST6GALNAC4 ST8SIA4 STAP1 STAT1 STAT3 STAT5A STC1 STEAP3 STEAP4 STING1 STMN3 STOM STRIP2 STS STX11 STXBP1 SUB1 SULF1 SULF2 SULT1C2 SYNE1 SYT11 TACC3 TACSTD2 TAF1D TAGAP TAP2 TAS1R3 TBC1D1 TBC1D10C TCAF2 TCEA2 TCF4 TCIM TCIRG1 TCL1A TCN1 TDO2 TEAD1 TEAD4 TEDC2 TESK1 TFAP2C TFEC TFF1 TFF2 TFPI TFPI2 TGFB3 TGFBI TGIF1 TGM2 THBD THBS1 THBS2 THEMIS2 THOC3 THY1 TIE1 TIFAB TIGIT TIMP1 TIMP3 TIPE2 TIRAP TLR1 TLR10 TLR2 TLR8 TM4SF1 TM4SF18 TMC5 TMEM106A TMEM131L TMEM132A TMEM138 TMEM139 TMEM154 TMEM158 TMEM163 TMEM165 TMEM200C TMEM208 TMEM45A TMEM92 TMOD1 TMPRSS3 TMTC1 TNC TNF TNFAIP2 TNFAIP6 TNFAIP8 TNFRSF10C TNFRSF11B TNFRSF13C TNFRSF17 TNFRSF1B TNFRSF6B TNFSF11 TNFSF13B TNFSF14 TNFSF15 TNFSF8 TNIP3 TNS1 TOP2A TOX2 TPBG TPK1 TPM3 TPRG1 TPST2 TRAF1 TRAF3IP3 TRAM2 TRAPPC4 TRAT1 TRD TREM1 TRIB2 TRIM15 TRIM22 TRIM29 TRIM69 TRIP13 TRMT1 TRMU TRNP1 TRPV6 TSC22D3 TSHR TSHZ2 TSPAN11 TSPAN18 TTC27 TTC3 TTC9 TTLL12 TUBB6 TUT1 TWIST1 TXNDC15 TXNL4A TYMP TYROBP UBASH3A UBD UBE2I UBE2L6 UBE3A UBFD1 UBR3 UBXN11 UCN2 UCP2 UHRF1 UNC13D UNC5CL UQCRQ UROD VARS1 VASN VAV1 VCAM1 VCAN VEGFA VEGFC VGLL3 VIM VNN1 VNN2 VSIG1 VSIG4 VSNL1 VWA1 VWF WARS1 WASHC3 WDR46 WDR7 WHAMM WIPF1 WNT5A XBP1 XK XRCC4 YBEY YWHAE ZBED2 ZBP1 ZBTB32 ZBTB9 ZC3H12A ZC3HAV1L ZEB1 ZER1 ZG16B ZHX2 ZNF189 ZNF366 ZNF431 ZNF469 ZNF473 ZNF48 ZNF521 ZNF579 ZNF692 ZSCAN16 ZW10
